Paper: PMC11310056
Source: Rummagene, which extracts columns of genes from supplementary tables. Genes are given as human symbols even where the study used another organism, and not in the table's order.

Column: Table1.docx-3-HGNC_approved_gene_symbol
Genes (18): ABCA1, ABCG5, ABCG8, ALMS1, APOA1, APOA5, APOB, APOC2, APOC3, APOE, CREB3L3, GPIHBP1, LDLR, LDLRAP1, LIPA, LMF1, LPL, PCSK9

Column: Table1.docx-4-Gene
Genes (6): ABCA1, APOA1, APOC3, LDLR, LDLRAP1, PCSK9
